Paper: PMC3698616
Gene lists read by software from the paper's tables and supplementary files (Rummagene). Names were converted to human gene symbols, whatever the organism studied; row order is not kept.

Column: v1.xml-Table_I-Patient; v1.xml-Table_II-Unnamed_0
Genes (6): CD40, CD59, CD80, CD83, CD86, FAS
